Paper: PMC6715741
Source: Rummagene, which extracts columns of genes from supplementary tables. Genes are given as human symbols even where the study used another organism, and not in the table's order.

Column: 41598_2019_48819_MOESM2_ESM.xlsx-Table_S2-Unnamed_1
Caption: sample, 191 and 365 proteins from HFIP and formic acid-treated samples, respectively, (Supplementary Table. **S1**)  Supplementary Table S1
Genes (440): ABAT ACAT1 ACO2 ACTA1 ACTA2 ACTB ACTBL2 ACTC1 ACTG1 ACTG2 ACTN1 ACTN4 ACTR3 ACTR3B ACTR3C ADD1 ADH7 AK1 AK4 ALB ALDH6A1 ALDOA ALPK2 ANK2 AP2B1 AP2S1 APOD APOO APP ARF1 ARF3 ARF4 ARF5 ARHGDIA ASAH1 ATP1A1 ATP1A2 ATP1A3 ATP1B2 ATP5F1A ATP5F1B ATP5MG ATP5MK ATP5PO ATP6V0A1 ATP6V1A BASP1 BSN CA2 CALM1 CALM2 CALM3 CAMK2A CAMK2B CAMK2D CAND1 CAT CBR1 CBR3 CCT3 CDC42 CEP70 CFL1 CISD1 CKB CKMT1A CKMT1B CKMT2 CLTC CLTCL1 CLU CNDP2 CNP CNRIP1 CNTN1 COL18A1 COL4A1 COL6A1 COL6A3 COX5B COX7A2 COX7A2L COXFA4 CRMP1 CROCC CRYAB CS CST3 CSTA CSTB CTSD CYCS DBI DCD DGLUCY DHX9 DLG4 DNAJC5 DNM1 DNM2 DNM3 DPYSL2 DSC1 DSG1 DSP DUSP3 DYNC1H1 EDF1 EEF1A1 EEF1A2 EEF1G EIF4A1 EIF4A2 EIF4A3 ELAVL3 ELAVL4 ENO1 ENO2 ENO3 EPB41L3 EPDR1 EZR FBL FBLL1 FBXO2 FSCN1 FTH1 FTL FXYD6 FXYD6-FXYD2 FXYD7 GAP43 GAPDH GDI1 GDI2 GFAP GGH GK5 GLS GLUL GNA12 GNA13 GNAI1 GNAI2 GNAI3 GNAL GNAO1 GNAS GNAT1 GNAT2 GNAT3 GNB1 GNB2 GNB4 GOT1 GOT2 GPI GSN GSTM3 GSTP1 GYG1 H1-0 H1-2 H1-3 H1-4 H2AC1 H2AC11 H2AC12 H2AC14 H2AC18 H2AC20 H2AC21 H2AC25 H2AC4 H2AC6 H2AC7 H2AJ H2AX H2AZ1 H2AZ2 H2BC1 H2BC11 H2BC12 H2BC12L H2BC13 H2BC14 H2BC15 H2BC17 H2BC18 H2BC21 H2BC26 H2BC3 H2BC5 H2BC9 H3-3A H3-3B H3-4 H3C1 H3C15 H4C1 HAPLN2 HBA1 HBA2 HBB HBD HBE1 HBG1 HBG2 HINT1 HK1 HK2 HKDC1 HMGB1 HNRNPA1 HNRNPA1L2 HNRNPA2B1 HNRNPC HNRNPCL1 HNRNPCL2 HNRNPCL3 HNRNPCL4 HNRNPD HNRNPDL HNRNPF HNRNPH1 HNRNPH2 HNRNPH3 HNRNPK HNRNPM HNRNPR HSP90AA1 HSP90AB1 HSP90B1 HSPA12A HSPA12B HSPA1A HSPA1B HSPA1L HSPA2 HSPA5 HSPA6 HSPA8 HSPA9 HSPB1 HSPD1 HSPE1 HSPE1-MOB4 HSPG2 IDH2 IDH3A ILF2 ILF3 INA JUP KHSRP LAMA2 LAMA5 LAMB2 LAMC1 LANCL1 LDHB LYZ MAP1B MAP2 MAP2K1 MATR3 MBD5 MBP MDH1 MGST3 MIF MOG MRPL37 MYEF2 MYH10 MYH11 MYH6 NAPB NCAM1 NCEH1 NDUFS8 NEDD8 NEDD8-MDP1 NEFH NEFL NEFM NID1 NME1 NME1-NME2 NME2 NOSTRIN NPM1 NPTN NSD1 NSF OGDH OGDHL OLA1 OXCT1 PC PCDHA1 PDIA3 PDXK PEBP1 PFKP PFN1 PGAM1 PGAM2 PGK1 PGK2 PGRMC1 PHB1 PHPT1 PICALM PIN1 PKM PLEC PLP1 POTEE POTEF POTEI POTEJ PPIA PPT1 PRDX1 PRDX3 PRDX5 PRDX6 PREP PRKCA PRKCG PRSS1 PRSS2 PRSS3 PSAP PTGDS PURA PYGB PYGL PYGM RAB10 RAN RAP1A RAP1B RBM14 RBMX RBMXL1 RPL6 RPLP2 RPS25 RPS27A S100A8 S100B SCN2B SCRN1 SDHA SERPINB3 SERPINE2 SFN SH3GL1 SH3GL2 SLC1A2 SLC1A3 SLC3A2 SLIRP SNAP25 SNAP91 SNCA SNCB SNCG SNRPB SNRPD2 SNRPD3 SNRPE SNRPN SNX3 SOD2 SPTAN1 SPTBN1 SRSF1 SRSF3 SRSF7 SSBP1 STX1B STXBP1 SUCLA2 SYNCRIP SYT1 SYT5 THY1 TINAGL1 TKT TNR TOM1 TPI1 TPP1 TPPP TRA2B TUBA1A TUBA1B TUBA1C TUBA3C TUBA3E TUBA4A TUBA4B TUBA8 TUBAL3 TUBB TUBB1 TUBB2A TUBB2B TUBB3 TUBB4A TUBB4B TUBB6 TUBB8 TUFM UBA1 UBA52 UBB UBC UCHL1 VAMP1 VAMP2 VAMP3 VCAN VDAC2 VDAC3 VIM VSNL1 VWA1 WDR1 XRCC5 YWHAB YWHAE YWHAG YWHAH YWHAQ YWHAZ ZC3HAV1L
